Paper: PMC3742183
Source: Rummagene, which extracts columns of genes from supplementary tables. Genes are given as human symbols even where the study used another organism, and not in the table's order.

Column: ijms-14-13213.pdf-0-Heading; ijms-14-13213.nxml--Heading
Caption: 45 times. Gene-specific primers (300 nM, Metabion, Martinsried, Germany) were used as listed in **Tables 1**  Primers used for qPCR and its efficiencyHumanLBPMD2CD36CD14GRNHMGB1LL37GRP94UNC93b1TRILPRAT4AAP3B1AEPMouse
Genes (12): LY96, HSP90B1, CD36, CNPY3, AP3B1, GRN, TRIL, LBP, CD14, CAMP, LGMN, HMGB1
